Paper: PMC11440061
Gene lists read by software from the paper's tables and supplementary files (Rummagene). Names were converted to human gene symbols, whatever the organism studied; row order is not kept.

Column: mmc2.xlsx-Sheet1-GWAS_Gene
Genes (2356): AACS, AAK1, AARS2, ABAT, ABCA1, ABCA10, ABCA13, ABCA7, ABCA8, ABCB1, ABCB11, ABCB9, ABCE1, ABCG8, ABHD12, ABI3, ABL2, ABT1, ACE, ACER3, ACHE, ACKR2, ACSL6, ACTB, ACTL6B, ACTL8, ACTN4, ACY1, ADA, ADAM10, ADAM17, ADAM18, ADAMTS1, ADAMTS18, ADAMTS20, ADAMTS4, ADARB2, ADCY3, ADCY5, ADCY8, ADGRB3, ADGRL1, ADGRL2, ADGRV1, ADK, ADNP, ADORA2A, ADORA3, ADRB2, ADSL, ADSS2, AFF1, AFF2, AFF3, AGAP1, AGAP2, AGAP5, AGBL1, AGBL4, AGFG2, AGMO, AGO1, AGO2, AGO3, AGO4, AGRN, AGT, AGTR2, AHCYL1, AHDC1, AHI1, AHNAK, AICDA, AKAP6, AKAP9, AKR7A3, ALDH1A2, ALDH1A3, ALDH1L1, ALDH4A1, ALDH5A1, ALG6, ALPK2, AMPD1, AMPH, AMT, ANG, ANGPT4, ANK2, ANK3, ANKH, ANKRD11, ANKRD17, ANKRD22, ANKRD31, ANKRD55, ANKS1B, ANO2, ANO3, ANO4, ANO5, ANP32A, ANTXR1, ANXA1, ANXA10, ANXA13, AOX1, AP1S2, AP2A2, AP2S1, AP4M1, APBA1, APBA2, APBB1, APH1A, APH1B, APOB, APOC1, APOC2, APOC4, APOE, APP, AQP10, AR, ARAP2, ARF3, ARFGAP2, ARFGEF2, ARHGAP11B, ARHGAP15, ARHGAP20, ARHGAP27, ARHGAP32, ARHGAP45, ARHGAP5, ARHGEF10, ARHGEF2, ARHGEF9, ARID1B, ARID2, ARID4B, ARIH1, ARIH2, ARK2C, ARL17B, ARL6IP4, ARMH3, ARNT2, ARSA, ARVCF, ARX, AS3MT, ASAP2, ASB14, ASB3, ASCC2, ASH1L, ASIP, ASMT, ASPM, ASTN2, ASXL3, ATF6, ATF7IP, ATF7IP2, ATG13, ATM, ATOSA, ATP10A, ATP1A1, ATP1A3, ATP2B1, ATP2B2, ATP5F1C, ATP5PF, ATP6V0A2, ATP6V0E2, ATP8A2, ATP8B4, ATRX, ATXN2L, ATXN7L1, AUTS2, AVL9, AVPR1A, AVPR1B, AZGP1, B4GALNT2, BAALC, BACE1, BACE2, BAG3, BAIAP2L1, BANK1, BARHL2, BAZ2B, BBS4, BBS9, BCAM, BCAR3, BCAS1, BCAS3, BCCIP, BCKDK, BCL10, BCL11A, BCL3, BCORL1, BDH1, BET1, BFSP2, BICD1, BICDL1, BICRA, BIN1, BIN3, BIRC3, BIRC6, BLNK, BLOC1S3, BLOC1S4, BLTP3A, BMP1, BMPER, BMS1, BNIP3, BRAF, BRCA2, BRD4, BRINP1, BRINP3, BRIP1, BRSK2, BRWD3, BSG, BSN, BST1, BTAF1, BTRC, BZW2, C10orf71, C11orf65, C12orf57, C15orf62, C17orf107, C1GALT1, C4B, C5orf22, C5orf24, C5orf52, C8orf44-SGK3, C9orf152, CA6, CA8, CAB39L, CABLES1, CACNA1A, CACNA1B, CACNA1C, CACNA1D, CACNA1E, CACNA1F, CACNA1G, CACNA1H, CACNA1I, CACNA2D1, CACNA2D3, CACNB1, CACNB2, CADM1, CADM2, CADPS, CADPS2, CAMK1D, CAMK2A, CAMK2B, CAMK2D, CAMK4, CAMKV, CAMSAP1, CAMTA1, CAMTA2, CAPN12, CAPN13, CAPRIN1, CAPZA3, CARD11, CASK, CASKIN1, CASP12, CASS4, CASZ1, CAT, CATSPER1, CATSPERB, CATSPERD, CBFA2T3, CBLC, CBLN2, CBX1, CC2D1A, CCDC112, CCDC134, CCDC171, CCDC33, CCDC50, CCDC62, CCDC66, CCDC82, CCDC85A, CCDC85B, CCDC85C, CCDC88C, CCDC89, CCDC91, CCIN, CCKBR, CCN6, CCNG1, CCNK, CCR2, CCR3, CCR5, CCRL2, CCSER1, CCT4, CCZ1B, CD19, CD276, CD2AP, CD300LG, CD33, CD34, CD38, CD55, CD69, CD72, CD99L2, CDC42BPB, CDC42EP3, CDC42SE2, CDC5L, CDCA7, CDCA7L, CDH1, CDH10, CDH11, CDH13, CDH2, CDH22, CDH4, CDH8, CDH9, CDHR3, CDIN1, CDK13, CDK16, CDK19, CDK2AP1, CDK5RAP2, CDK8, CDKAL1, CDKL1, CDKL5, CDKN2A, CDON, CDR2L, CDX2, CEACAM16, CEACAM19, CEACAM20, CECR2, CELF1, CELF2, CELF4, CELF6, CENPE, CENPM, CEP135, CEP170, CEP290, CEP295NL, CEP41, CEP57, CEP63, CERT1, CFAP20DC, CFAP298-TCP10L, CFAP46, CFAP74, CGNL1, CHAMP1, CHD1, CHD2, CHD3, CHD7, CHD8, CHD9, CHID1, CHKB, CHL1, CHM, CHMP1A, CHN2, CHRM3, CHRNA2, CHRNA7, CHRNB1, CHRNB3, CHRNE, CHST1, CHST10, CHST12, CHST15, CHST2, CHSY3, CIB2, CIC, CIMAP1D, CIMAP3, CIMIP4, CISD1, CKAP5, CKM, CLASP1, CLASRP, CLCN3, CLCN4, CLDN18, CLIC5, CLIP2, CLMN, CLN8, CLNK, CLPTM1, CLRN3, CLTCL1, CLU, CLXN, CMIP, CMPK2, CNGB1, CNGB3, CNKSR2, CNKSR3, CNN2, CNOT1, CNOT12, CNOT3, CNR1, CNTN1, CNTN3, CNTN4, CNTN5, CNTN6, CNTNAP2, CNTNAP3, CNTNAP4, CNTNAP5, COL11A1, COL12A1, COL13A1, COL18A1, COL23A1, COL25A1, COL27A1, COL28A1, COL3A1, COL4A2, COL4A4, COL5A2, COLGALT2, CORO1A, CORO2B, CPA6, CPEB4, CPSF6, CPSF7, CPT2, CPZ, CR1, CR1L, CRADD, CREBBP, CRISPLD1, CRLS1, CRY2, CRYGC, CRYGD, CSDE1, CSMD1, CSMD3, CSNK1E, CSNK1G1, CSNK2A1, CSNK2B, CST1, CST6, CST8, CSTF1, CSTPP1, CTC1, CTCF, CTHRC1, CTIF, CTNNA2, CTNNA3, CTNNB1, CTNNBL1, CTNND2, CTR9, CTSB, CTSH, CTTNBP2, CUL2, CUL3, CUL7, CUX1, CUX2, CX3CR1, CYB561, CYCS, CYFIP1, CYLC2, CYP11B1, CYP17A1, CYP27A1, CYP4Z1, CYP8B1, CYRIA, CYRIB, CYYR1, CZIB, DAB1, DAG1, DAGLA, DAPK2, DAPL1, DAPP1, DCAF4, DCAF7, DCBLD1, DCC, DCHS2, DCUN1D1, DDAH1, DDC, DDHD2, DDRGK1, DDX18, DDX23, DDX25, DDX3X, DDX53, DEAF1, DEDD, DEK, DENND2B, DENND3, DENND4A, DENR, DEPDC5, DGKI, DGKQ, DHCR7, DHDDS, DHX30, DIO2, DIP2A, DIP2C, DIPK2A, DIRAS2, DISC1, DIXDC1, DLC1, DLG1, DLG2, DLG4, DLGAP1, DLGAP2, DLGAP3, DLL1, DLX2, DLX3, DLX5, DLX6, DMD, DMPK, DMWD, DMXL1, DMXL2, DNAH10, DNAH17, DNAH3, DNAJA2, DNASE1L1, DNER, DNM1L, DNMT3A, DOC2A, DOCK1, DOCK3, DOCK4, DOCK8, DOLK, DPP10, DPP3, DPP4, DPP6, DPYD, DPYSL2, DPYSL3, DRAP1, DRD1, DRD2, DRD3, DSCAM, DSCAML1, DSG2, DSG3, DST, DUSP15, DVL2, DVL3, DYDC1, DYDC2, DYNC1H1, DYRK1A, E2F7, EBF3, ECHDC3, ECPAS, EDAR, EDN3, EDNRB, EEF1A2, EFHB, EFL1, EFNB1, EFR3A, EGFLAM, EGFR, EGLN3, EGR2, EGR3, EHMT1, EIF3G, EIF4E, EIF4G1, ELAVL2, ELAVL3, ELL, ELMO1, ELOVL2, ELOVL3, ELOVL7, ELP2, ELP4, EMB, EMCN, EML6, EMP1, EMSY, EN2, ENOPH1, ENPP1, ENPP6, ENSA, EP300, EP400, EPC2, EPDR1, EPHA1, EPHA5, EPHB1, EPHB2, EPHB4, EPHX2, EPOP, EPPK1, ERBB3, ERBB4, ERBIN, ERC2, ERCC1, ERCC2, ERCC8, ERG, ERICH3, ERMN, ERO1A, ERV3-1, ESR2, ESRRB, ETF1, ETFB, EVA1C, EXO1, EXOC1L, EXOC3, EXOC3L2, EXOC4, EXOC5, EXOC6, EXOC6B, EXT1, EXTL3, EYA4, F13A1, F2R, F2RL1, FABP4, FABP5, FAM135B, FAM163A, FAM171A2, FAM181A, FAM184A, FAM209A, FAM20B, FAM228B, FAM240B, FAM47A, FAM47E, FAM47E-STBD1, FAN1, FANCD2, FANCD2OS, FANCF, FARP1, FARS2, FARSB, FAT1, FAT3, FBN1, FBRSL1, FBXL13, FBXL7, FBXO11, FBXO32, FBXO33, FBXO40, FCER1G, FCGR2A, FCRL6, FDFT1, FERMT2, FEZ1, FEZF2, FGA, FGD4, FGF10, FGF13, FGF14, FGFR1, FGFR3, FHIT, FHL2, FHOD3, FIBP, FKBP1C, FKBP8, FKBPL, FLNA, FMN2, FMR1, FNBP4, FNIP1, FNIP2, FOXE1, FOXG1, FOXN2, FOXN3, FOXP1, FOXP2, FRAS1, FRG1, FRK, FRMD4A, FRMD4B, FRMD5, FRMPD4, FUT2, FUT8, FXN, FYN, FZD6, G3BP1, G3BP2, GAB2, GABBR2, GABRA2, GABRA3, GABRA4, GABRB2, GABRB3, GABRG2, GABRG3, GAK, GALNT10, GALNT13, GALNT14, GALNT2, GALNT8, GAS2, GATAD2A, GATM, GBA1, GBA3, GBE1, GBF1, GCH1, GCNT7, GDA, GDAP1L1, GEMIN7, GFAP, GFPT2, GGACT, GGNBP2, GIGYF1, GIGYF2, GLCCI1, GLIPR1, GLIS1, GLIS3, GLO1, GLRA2, GMNC, GMPPB, GNAI1, GNAS, GNB1L, GNB2, GNG11, GNG2, GOLIM4, GOLPH3L, GPBP1, GPC4, GPC5, GPC6, GPD2, GPHN, GPM6B, GPNMB, GPR141, GPR156, GPR180, GPR19, GPR32, GPR37, GPR65, GPR85, GPT2, GPX1, GRAMD2B, GRB10, GRB2, GRIA1, GRIA2, GRIA3, GRID1, GRID2, GRID2IP, GRIK2, GRIK3, GRIK4, GRIK5, GRIN1, GRIN2A, GRIN2B, GRIN3B, GRIP1, GRK4, GRK5, GRM3, GRM5, GRM7, GRM8, GRN, GSK3B, GSTM1, GTF2H3, GTF2I, GUCY1A2, GXYLT1, H1-4, H2BC11, H3C12, H4C11, H4C3, H4C5, H4C8, HACE1, HADHA, HAND1, HASPIN, HAUS3, HAVCR2, HBEGF, HCFC1, HCN1, HDAC4, HDAC5, HDAC8, HDAC9, HDLBP, HEATR6, HECTD4, HECW1, HECW2, HEPACAM, HERC1, HERC2, HESX1, HGF, HHAT, HINT1, HIP1R, HIVEP2, HIVEP3, HLA-A, HLA-B, HLA-DPB1, HLA-DQA1, HLA-DQB1, HLA-DQB3, HLA-DRA, HLA-DRB1, HLA-DRB5, HLA-G, HMCN1, HMGA2, HMGN1, HMGN4, HNF4G, HNRNPD, HNRNPF, HNRNPH2, HNRNPK, HNRNPLL, HNRNPR, HNRNPU, HNRNPUL2, HOMER1, HOXA1, HRAS, HRK, HS3ST1, HS3ST5, HSD11B1, HSD17B12, HSF2, HSPA6, HSPG2, HTR1A, HTR1B, HTR2A, HTR3A, HTR3C, HTR7, HUWE1, HYAL2, HYCC1, HYDIN, HYI, ICA1, ICA1L, IDUA, IGDCC4, IGF1, IGFBP2, IGSF11, IGSF23, IGSF9B, IKZF1, IKZF4, IL17RD, IL19, IL1R2, IL1RAPL1, IL1RAPL2, IL34, IL6, IL6R, ILF2, IMMP2L, ING1, INO80C, INPP1, INPP5D, INPP5F, INSIG1, INTS1, INTS14, INTS6, INTS9, IP6K1, IP6K2, IQCJ, IQCJ-SCHIP1, IQCK, IQGAP2, IQGAP3, IQSEC2, IQUB, IRAK1BP1, IRF2, IRF2BPL, IRF6, IRGC, ISM1, ITGA11, ITGA2B, ITGA8, ITGAE, ITGAX, ITGB3, ITIH1, ITPKB, ITPR1, ITSN1, ITSN2, JAKMIP3, JARID2, JAZF1, JCAD, JMJD1C, JPH3, KANK1, KANSL1, KAT2B, KAT6A, KAT6B, KAT8, KATNAL1, KATNAL2, KAZN, KCNA2, KCNB1, KCNC1, KCNC2, KCND2, KCND3, KCNH1, KCNH5, KCNH8, KCNIP3, KCNIP4, KCNJ10, KCNJ15, KCNJ3, KCNK7, KCNMA1, KCNN2, KCNN3, KCNQ2, KCNQ3, KCNS3, KCTD13, KCTD15, KDM1B, KDM2A, KDM2B, KDM3A, KDM3B, KDM4B, KDM4C, KDM5A, KDM5B, KDM5C, KDM6A, KDM6B, KHDRBS2, KIAA0232, KIAA1586, KIF12, KIF13B, KIF14, KIF1A, KIF5C, KIFC3, KIR3DL2, KIRREL3, KIZ, KLC3, KLF16, KLF7, KLHDC1, KLHL20, KLHL29, KLHL36, KLHL7, KMT2A, KMT2C, KMT2E, KMT5A, KMT5B, KNG1, KPNA1, KPTN, KRABD1, KRAS, KRR1, KRT26, KRT5, KRTAP11-1, KRTAP7-1, KRTCAP2, KSR2, KTN1, L3MBTL4, LACTB, LAMA1, LAMB1, LAMB2, LAMP1, LAMTOR2, LAMTOR4, LARP4, LARS1, LAS1L, LCORL, LDB1, LDLR, LEMD3, LEO1, LEP, LHFPL2, LHX2, LHX6, LILRA5, LILRB2, LIMS2, LIN28B, LIN7B, LINC02210-CRHR1, LINGO1, LINGO2, LIPC, LIPG, LMNB1, LMOD3, LMTK3, LMX1A, LMX1B, LNPK, LPXN, LRAT, LRBA, LRFN2, LRFN5, LRIG1, LRIG3, LRP1, LRP1B, LRP2, LRPPRC, LRRC1, LRRC25, LRRC4, LRRC4C, LRRK2, LRRN2, LTF, LTK, LUZP2, LY75, LY75-CD302, LZTR1, LZTS2, LZTS3, MACF1, MACIR, MACROD2, MAD1L1, MADD, MAF, MAGEL2, MAGOH, MAML3, MAMSTR, MAOA, MAOB, MAP1A, MAP1B, MAP2K5, MAP4, MAP4K1, MAP4K4, MAPK3, MAPK7, MAPK8IP1, MAPKAPK5, MAPT, MARCHF3, MARK1, MARK2, MARK4, MAST2, MAST3, MBD1, MBD3, MBD4, MBD5, MBD6, MBNL2, MBOAT1, MBOAT7, MCCC1, MCM4, MCM6, MCPH1, MCTP2, MDFIC, MDGA1, MDGA2, MDM4, ME3, MECOM, MECP2, MED12L, MED13, MED13L, MED23, MEF2C, MEFV, MEGF10, MEGF11, MEI4, MEIKIN, MEIOSIN, MEIS2, MEMO1, MET, METTL13, METTL26, MFRP, MGME1, MGMT, MIB1, MICAL2, MICALL2, MINDY2, MINK1, MIPOL1, MKX, MLANA, MLN, MME, MMP12, MMP3, MMRN1, MMS22L, MNT, MOBP, MOG, MPDZ, MPP3, MPP7, MPZL1, MRC1, MROH1, MROH5, MRPL39, MRPL45, MRPL58, MRPS30, MRTFB, MS4A2, MS4A3, MS4A4A, MS4A6A, MS4A6E, MSANTD1, MSANTD2, MSH2, MSL2, MSL3, MSR1, MSRA, MSX2, MTF1, MTHFD1L, MTHFR, MTMR2, MTMR3, MTOR, MTRFR, MTSS2, MUC12, MUC19, MUC4, MVK, MX2, MYCBP2, MYH10, MYH4, MYH9, MYLK, MYLK2, MYO15A, MYO16, MYO1C, MYO1E, MYO5A, MYO5C, MYO9B, MYOCD, MYT1L, NAA10, NAA15, NAALADL2, NACC1, NAGLU, NAV2, NAV3, NBEA, NCAPH2, NCK2, NCKAP1, NCKAP5, NCKAP5L, NCKIPSD, NCOA1, NCOR1, NCR2, NCS1, NDUFA12, NDUFA5, NDUFA9, NDUFAF2, NDUFAF6, NDUFAF7, NECAB1, NECTIN2, NEGR1, NEK10, NEO1, NEUROD6, NEXMIF, NF1, NFE2L3, NFIA, NFIB, NFIC, NFIX, NGEF, NHLH1, NHLRC3, NIBAN2, NINL, NIPA1, NIPA2, NIPBL, NIT2, NKAIN2, NKAIN3, NKPD1, NKX2-2, NKX2-6, NLGN1, NLGN2, NLGN3, NLGN4X, NLGN4Y, NME8, NME9, NOC4L, NOD2, NOTCH1, NOVA2, NPAS2, NPC1, NPFFR2, NR1D1, NR1D2, NR2F1, NR3C2, NR4A2, NRCAM, NRF1, NRIP1, NRP2, NRXN1, NRXN2, NRXN3, NSD1, NSD2, NSF, NSMCE3, NTF3, NTNG1, NTNG2, NTRK1, NTRK2, NTRK3, NUAK1, NUCKS1, NUDCD2, NUP133, NUP155, NUP160, NXF1, NXN, NXPH1, NYAP2, OARD1, OCA2, OCRL, OCSTAMP, ODAPH, OFD1, OGA, OLFM3, OPA3, OPHN1, OPLAH, OR1C1, OR2AE1, OR2B2, OR2M4, OR2T10, OR4C3, OR4S1, OR52M1, OR5D13, OR5D14, OR5L1, OR5V1, OSBPL6, OSTN, OTOF, OTOGL, OTUD7A, OTX1, OVOL2, OXT, OXTR, P2RX5, P4HA2, PA2G4, PABPC1, PABPN1L, PACS1, PACS2, PAFAH1B2, PAH, PAK1, PAK2, PAM, PAPOLG, PARD3B, PARP8, PARP9, PARVB, PATE3, PATJ, PAX2, PAX5, PAX6, PAX7, PBX1, PC, PCCA, PCCB, PCDH10, PCDH11X, PCDH15, PCDH17, PCDH19, PCDH9, PCDHA1, PCDHA10, PCDHA11, PCDHA12, PCDHA13, PCDHA2, PCDHA3, PCDHA4, PCDHA5, PCDHA6, PCDHA7, PCDHA8, PCDHA9, PCDHAC1, PCDHAC2, PCED1B, PCLO, PCM1, PCNX1, PCSK5, PCSK6, PDCD1, PDCD1LG2, PDCD4, PDE1A, PDE1C, PDE3B, PDE4B, PDE4D, PDE7B, PDE8A, PDE9A, PDGFB, PDK2, PDPK1, PDS5B, PDZD8, PEBP4, PEMT, PER1, PER2, PEX6, PEX7, PFDN1, PFKFB4, PGBD1, PGPEP1, PHB1, PHF12, PHF14, PHF2, PHF21A, PHF3, PHF7, PHF8, PHIP, PHLPP1, PHRF1, PI15, PICALM, PID1, PIK3C2B, PIK3C2G, PIK3CA, PIK3CG, PIK3R2, PILRA, PIP4K2A, PITPNM2, PITX1, PITX3, PJA1, PJA2, PKDCC, PKHD1, PKNOX2, PLA2R1, PLAUR, PLCB1, PLCD4, PLCG2, PLCL1, PLCXD3, PLEC, PLEKHA1, PLEKHG1, PLEKHM1, PLIN2, PLK2, PLN, PLPP4, PLPPR1, PLPPR4, PLXNA3, PLXNA4, PLXNB1, PMAIP1, PMS2, PMVK, PNPLA7, POGZ, POLA2, POLG, POLN, POLR1G, POLR2A, POLR3A, POLR3B, POMGNT1, POMT1, PON1, POT1, POU3F3, POU4F1, PPFIA1, PPIAP59, PPID, PPM1D, PPP1CC, PPP1R13L, PPP1R14C, PPP1R1B, PPP1R37, PPP1R3B, PPP1R42, PPP1R9B, PPP2CA, PPP2R1B, PPP2R5D, PPP3CA, PPP4R3A, PPP5C, PRAG1, PRDM15, PRELID2, PREX1, PRICKLE1, PRICKLE2, PRKAA1, PRKAG2, PRKAR1B, PRKAR2B, PRKCA, PRKCB, PRKCE, PRKD1, PRKD2, PRKD3, PRKDC, PRKG1, PRKN, PRODH, PRPF39, PRPF8, PRR12, PRR14, PRR14L, PRRC2C, PRRG4, PRRT1, PRSS12, PRSS23, PRSS53, PRTG, PRUNE2, PSD, PSD3, PSMC3, PSMC6, PSMD11, PSMD12, PSMD6, PSTPIP1, PTBP2, PTCHD1, PTCHD4, PTDSS1, PTEN, PTGER2, PTGS2, PTK2B, PTK7, PTN, PTPN11, PTPN4, PTPRB, PTPRC, PTPRD, PTPRF, PTPRG, PTPRN2, PTPRO, PTPRS, PTPRT, PUM3, PUS1, PVR, PXDN, PYGL, PYHIN1, QRICH1, QSER1, R3HDM1, RAB11FIP5, RAB1A, RAB20, RAB25, RAB29, RAB2A, RAB39B, RAB3D, RAB43, RABEP2, RAC1, RAD21, RAD21L1, RAI1, RALA, RALGAPB, RANBP17, RAP1A, RAPGEF4, RAPGEF5, RAPGEF6, RAPSN, RARB, RASGEF1C, RASGRP3, RASIP1, RASSF5, RASSF8, RBBP5, RBCK1, RBFOX1, RBM19, RBM20, RBM23, RBM27, RBM34, RBM5, RBMS3, RBMX, RCN2, RDX, REDIC1, REEP3, RELB, RELN, RERE, RERG, RERGL, RESF1, RET, RETREG3, RFX3, RFX4, RFX6, RFX7, RGS7, RHBDF1, RHEB, RHOA, RHOH, RHOXF1, RHPN2, RIMBP2, RIMS1, RIMS2, RIMS3, RIN3, RIT2, RLIM, RMDN2, RMP64, RNF135, RNF141, RNF214, RNF25, RNF38, RNF6, ROBO1, ROBO2, RORA, RORB, RPH3A, RPL10, RPL3, RPS6KA2, RPS6KA3, RPS6KL1, RPTOR, RSPO4, RSRC1, RTF2, RTL9, RUNX1T1, RUNX2, RYR2, RYR3, S100A6, S1PR3, SACK1E, SAE1, SALL1, SAMD11, SAMD9, SAP30L, SASH1, SATB1, SATB2, SBF1, SCAF1, SCAF11, SCAF4, SCAPER, SCARA3, SCARB1, SCARB2, SCFD2, SCGB1D4, SCGN, SCIMP, SCIN, SCML4, SCN1A, SCN2A, SCN4A, SCN8A, SCN9A, SCP2, SDC2, SDK1, SDR42E2, SDR9C7, SEC11C, SEC24B, SELENOO, SELP, SEM1, SEMA3A, SEMA3C, SEMA3F, SEMA4A, SEMA5A, SEMA6D, SENP1, SENP7, SEPTIN5, SERINC5, SERPINE1, SESTD1, SET, SETBP1, SETD1A, SETD1B, SETD2, SETD5, SETD7, SETDB1, SETDB2, SEZ6L2, SF3B1, SF3B3, SFT2D2, SFXN1, SGK1, SGK3, SGSH, SGSM3, SH2D4B, SH3D19, SH3GL2, SH3RF1, SH3RF3, SHANK1, SHANK2, SHANK3, SHARPIN, SHISA6, SHOX, SIGLEC11, SIK1, SIN3A, SIN3B, SIPA1L2, SIT1, SKI, SKOR2, SLC10A2, SLC12A5, SLC14A2, SLC16A9, SLC1A1, SLC1A2, SLC22A15, SLC22A9, SLC23A1, SLC24A2, SLC24A4, SLC25A12, SLC25A19, SLC25A27, SLC25A39, SLC25A44, SLC25A48, SLC27A4, SLC28A1, SLC28A3, SLC29A4, SLC2A13, SLC2A14, SLC2A4RG, SLC2A8, SLC2A9, SLC35B1, SLC35C1, SLC38A10, SLC39A8, SLC41A1, SLC44A4, SLC44A5, SLC45A1, SLC4A10, SLC4A1AP, SLC4A8, SLC4A9, SLC50A1, SLC52A1, SLC6A1, SLC6A3, SLC6A4, SLC6A8, SLC7A3, SLC7A5, SLC7A7, SLC7A9, SLC9A6, SLC9A9, SLCO1B3, SLITRK2, SLITRK5, SLMAP, SMAD4, SMARCA2, SMARCA4, SMARCC1, SMARCC2, SMC1A, SMC2, SMC3, SMG6, SMIM45, SMURF1, SMYD2, SNAP25, SNCA, SND1, SNRK, SNTG2, SNX1, SNX14, SNX19, SNX29, SNX5, SNX9, SOBP, SOD1, SON, SORCS3, SORD, SORL1, SORT1, SOS2, SOX5, SOX6, SP1, SP6, SPAG6, SPARCL1, SPAST, SPATA19, SPATC1, SPATS1, SPEN, SPI1, SPMIP7, SPON1, SPP2, SPPL2A, SPPL2B, SPPL2C, SPRED2, SPRY2, SPSB1, SPTBN1, SPTSSB, SQOR, SQSTM1, SRCAP, SRCIN1, SREBF1, SRGAP3, SRPRA, SRRM2, SRRM3, SRSF1, SRSF11, SSBP4, SSRP1, ST18, ST3GAL3, ST6GAL1, ST7, ST8SIA2, STAG1, STAG3, STAP1, STAU1, STC1, STEAP1B, STK10, STK11, STK24, STK3, STK31, STK32B, STK39, STMN4, STRADA, STX1A, STX1B, STXBP1, STXBP5, STXBP6, STYK1, SUCLG2, SUDS3, SULT1C2, SUMF1, SUPT16H, SV2C, SYAP1, SYBU, SYCE1, SYMPK, SYN1, SYN2, SYNCRIP, SYNE1, SYNGAP1, SYNJ1, SYNPR, SYP, SYPL1, SYT1, SYT17, SZT2, TACC2, TACC3, TACR3, TAF1, TAF1C, TAF4, TAF6, TAFA5, TANC2, TAOK1, TAOK2, TAS1R2, TAS2R5, TASP1, TBC1D16, TBC1D23, TBC1D31, TBC1D5, TBC1D9, TBCEL, TBCK, TBL1X, TBL1XR1, TBR1, TBX1, TBX22, TBXAS1, TC2N, TCEAL1, TCEANC2, TCF15, TCF20, TCF4, TCF7L2, TCIM, TDO2, TEAD1, TECTA, TEK, TENM2, TENM4, TENT5A, TERB2, TERF2, TET2, TET3, TFAP2A, TFB2M, TFE3, TFEB, TFR2, TGFB2, TGM6, THBS1, THRA, THSD4, THSD7A, TIAL1, TIAM2, TIMP2, TLE3, TLK2, TLN2, TM4SF19, TM4SF20, TM9SF4, TMC3, TMC5, TMCO4, TMED9, TMEM106B, TMEM108, TMEM132C, TMEM132D, TMEM134, TMEM158, TMEM163, TMEM174, TMEM175, TMEM184A, TMEM186, TMEM229B, TMEM272, TMEM39B, TMEM94, TMLHE, TMPRSS9, TNFAIP8, TNFSF12-TNFSF13, TNFSF13, TNIP1, TNPO3, TNRC6A, TNRC6B, TNRC6C, TNS2, TNXB, TOMM40, TOP2B, TOP3B, TP53INP1, TPCN1, TPM1, TPO, TRAF7, TRAIP, TRAPPC2L, TRAPPC6A, TRAPPC6B, TRAPPC9, TRDN, TREM2, TREML2, TRH, TRIM23, TRIM32, TRIM33, TRIM36, TRIM40, TRIM48, TRIM56, TRIM8, TRIM9, TRIO, TRIP12, TRIP4, TRIP6, TRIQK, TRMO, TRPC5, TRPC6, TRPM1, TRPM2, TRPM3, TRPM6, TRPS1, TRRAP, TSC1, TSC2, TSHZ1, TSHZ2, TSHZ3, TSKU, TSLIG3C, TSPAN14, TSPAN16, TSPAN17, TSPAN4, TSPAN7, TSPOAP1, TST, TTI2, TTLL11, TTN, TUBGCP5, TULP4, TUSC1, TUSC2, TXN, TXNDC15, TXNDC16, TXNL1, UBAP2, UBAP2L, UBE2D1, UBE2H, UBE2L3, UBE2U, UBE2V2, UBE3A, UBE3C, UBN2, UBR1, UBR5, UBTF, UBXN11, UBXN4, UFC1, UGT1A10, UGT1A8, UIMC1, ULBP3, ULK4, UMAD1, UNC13A, UNC13B, UNC5CL, UNC5D, UNC79, UNC80, UPF2, UPF3B, USH2A, USP10, USP15, USP3, USP30, USP40, USP45, USP50, USP6NL, USP7, USP8, USP9X, USP9Y, UTS2B, VAC14, VAMP2, VASH1, VAT1L, VDR, VEZF1, VIL1, VIPR2, VPS13B, VRK3, VSIG4, VSNL1, VSTM2A, VSTM2L, VWA5B1, VWA7, VWC2, WAC, WASF1, WBP1L, WDFY3, WDFY4, WDPCP, WDR12, WDR26, WDR41, WDR5, WDR70, WDR81, WNK3, WNT1, WNT3, WNT9A, WWC1, WWOX, WWP1, XKR4, XPC, XPO1, XRCC2, XRCC6, YAP1, YEATS2, YTHDC2, YWHAE, YWHAG, YWHAQ, YWHAZ, YY1, ZAN, ZAP70, ZBTB10, ZBTB16, ZBTB18, ZBTB20, ZBTB21, ZBTB25, ZBTB35, ZBTB7A, ZC3H11A, ZC3H4, ZCCHC10, ZCWPW1, ZDHHC11B, ZDHHC19, ZDHHC2, ZFP3, ZFPM2, ZFTRAF1, ZFYVE26, ZKSCAN1, ZMIZ1, ZMYM2, ZMYM3, ZMYND11, ZMYND8, ZNF117, ZNF165, ZNF18, ZNF180, ZNF222, ZNF223, ZNF224, ZNF225, ZNF230, ZNF232, ZNF292, ZNF320, ZNF334, ZNF366, ZNF385B, ZNF396, ZNF438, ZNF45, ZNF462, ZNF517, ZNF548, ZNF559, ZNF599, ZNF608, ZNF626, ZNF629, ZNF646, ZNF652, ZNF689, ZNF711, ZNF713, ZNF774, ZNF789, ZNF804A, ZNF813, ZNF827, ZNF862, ZNF90, ZNRF4, ZP3, ZPBP, ZSWIM6, ZWILCH, ZZEF1

Column: mmc3.xlsx-Sheet1-Ensembl_ID
Genes (118): ABLIM2, ADAM23, ADCY2, AK5, ANKRD44, ANKS1B, ASIC2, ASPNAT, ATP11C, BRINP2, CA10, CACNA2D3, CAMTA1, CDH13, CDH18, CECR2, CEND1, CLSTN2, CMTM4, CNNM1, CNR1, CNTNAP5, CPSF6, CREG2, CRY2, CTBP2, DBN1, DDX21, DDX5, DEK, DIPK1A, DLGAP1, EML2, FAM117B, FRMPD4, FSTL4, GABBR2, GABRA1, GABRB2, GARRE1, GPR158, GRIA4, GRID1, GRIN1, H3-3A, HCN1, HNRNPA1, HNRNPA2B1, HP1BP3, HPCAL1, IGDCC3, IGF1R, IQSEC1, ITGB1, KCNH1, KIRREL3, KITLG, LRFN2, LRFN5, LRRTM4, MAGI2, MAPK4, MBP, MEX3A, NCAM2, NCBP3, NCEH1, NDRG3, NLK, NRXN3, NUP160, OPCML, PACSIN1, PCDH9, PELI2, PHIP, PRMT8, PRSS23, PTPRE, PXDN, RAB15, RAI14, RAP1GAP, RAPGEF4, RASGRF1, RBMX, RGS7, RPH3A, RPS6KA3, SAMD12, SDK1, SERPINE2, SHPRH, SIPA1L1, SLC12A5, SLC2A13, SLC6A17, SMARCD1, SMC3, SNAP25, SNCB, SNX10, SOX4, STK39, SV2B, SYN2, SYNPO, SYNPR, TAPBP, TCF12, THY1, TMSB15A, TNR, VPS13D, WWOX, XRN2, ZDHHC14, ZNF365

Column: mmc3.xlsx-Sheet1-Gene_name_Green_genes_used_for_MS-NS
Genes (117): ABLIM2, ADAM23, ADCY2, AK5, ANKRD44, ANKS1B, ASIC2, ASPNAT, ATP11C, BRINP2, CA10, CACNA2D3, CAMTA1, CDH13, CDH18, CECR2, CEND1, CLSTN2, CMTM4, CNNM1, CNTNAP5, CPSF6, CREG2, CRY2, CTBP2, DBN1, DDX21, DDX5, DEK, DIPK1A, DLGAP1, EML2, FAM117B, FRMPD4, FSTL4, GABBR2, GABRA1, GABRB2, GARRE1, GPR158, GRIA4, GRID1, GRIN1, H3-3A, HCN1, HNRNPA1, HNRNPA2B1, HP1BP3, HPCAL1, IGDCC3, IGF1R, IQSEC1, ITGB1, KCNH1, KIRREL3, KITLG, LRFN2, LRFN5, LRRTM4, MAGI2, MAPK4, MBP, MEX3A, NCAM2, NCBP3, NCEH1, NDRG3, NLK, NRXN3, NUP160, OPCML, PACSIN1, PCDH9, PELI2, PHIP, PRMT8, PRSS23, PTPRE, PXDN, RAB15, RAI14, RAP1GAP, RAPGEF4, RASGRF1, RBMX, RGS7, RPH3A, RPS6KA3, SAMD12, SDK1, SERPINE2, SHPRH, SIPA1L1, SLC12A5, SLC2A13, SLC6A17, SMARCD1, SMC3, SNAP25, SNCB, SNX10, SOX4, STK39, SV2B, SYN2, SYNPO, SYNPR, TAPBP, TCF12, THY1, TMSB15A, TNR, VPS13D, WWOX, XRN2, ZDHHC14, ZNF365
